Gene lists read by software from the paper's tables and supplementary files (Rummagene). Names were converted to human gene symbols, whatever the organism studied; row order is not kept.

Genes (9): BOC, CDON, DYNC2H1, GAS1, HHAT, IHH, PTCH1, RAB23, WDR19
Column: fphys-04-00061.nxml--Mutated_gene
Caption: repression of HH target genes results in a slew of craniofacial anomalies (see Table **1**)  Genetic disorders in the hedgehog signaling networkGli3PTCHRAB23IHHGAS1CDOBOCDYNC2H1IFT144HHAT

Paper: PMC3613593
